Paper: PMC6433979
Source: Rummagene, which extracts columns of genes from supplementary tables. Genes are given as human symbols even where the study used another organism, and not in the table's order.

Column: Table_2.XLSX-S2_Th1_Interactions_Fig_5A-Unnamed_2
Caption: the regulatory interactions used to define each example network presented here are listed in **File S2**  Supplemental Tables S1–S3. Lists of regulatory interactions used in the HPA, T-helper, and LVR example networks  Click here for additional data file
Genes (11): GATA3, IL10, IL4, IRAK1, JAK1, SOCS1, STAT1, STAT3, STAT4, STAT6, TBX21
